Source: Rummagene, which extracts columns of genes from supplementary tables. Genes are given as human symbols even where the study used another organism, and not in the table's order.

Genes (9): ARHGAP22, CTNS, FCGR3B, KIAA0753, OTOGL, PCDHGA10, RGS6, SLC35E1, TIFAB
Column: CMMM2022-3645402.nxml--Gene_ID
Caption: regulators of the hub genes are involved in VAF. The results are illustrated in **Table 4**  Functional analysis and microRNA prediction of hub genesST8SIA5GOODC1LAPTM5NPC2Extracellular exosomeSNAP29FCGR3B

Genes (5): EIF5A2, ELF1, HIF1A, STAT2, ZIC2
Column: CMMM2022-3645402.nxml--TF

Genes (6): FCGR3B, LAPTM5, NPC2, ODC1, SNAP29, ST8SIA5
Column: CMMM2022-3645402.nxml--Hub_gene

Paper: PMC9550484
